Source: Rummagene, which extracts columns of genes from supplementary tables. Genes are given as human symbols even where the study used another organism, and not in the table's order.

Genes (69): AREG, IMPDH1, OTUD4, GRHL1, TMEM41A, HNRNPA0, PRKACA, GLRB, DYRK1A, NUGGC, ANAPC16, TRPA1, GOLGA7, TBL1XR1, NFIA, REV3L, CCDC89, TRPS1, IGLL1, RAB8B, MYO5A, SMG6, SEMA6A, ZBTB8A, FOXP4, ATF7IP, QKI, AGO1, CDC42SE1, ZNF586, ITGAV, RARA, NACC1, RMND5A, LPP, LONRF1, DBN1, TIA1, TFRC, LONRF3, ATXN1L, FAM222B, ARFGEF2, RAP2C, AP3M1, ZMAT3, CDC50A, ZSWIM6, NUCKS1, PMEPA1, ADAMTS5, EIF4EBP1, ZNF521, TNIP1, HOXA1, EIF1, FBXO8, TMCC1, SUGP2, TENM3, TRAPPC8, DUSP16, ONECUT2, VTA1, CBLN2, CCND3, PITPNB, NLN, C6orf89
Column: 3653363.f5.docx-0-Table_S5_Top_6_upregulated_downregulated_circRNA-miRNA-mRNA_regulatory_network_2
Caption: Table S5: top 6 upregulated/downregulated circRNA–miRNA–mRNA regulatory network  Click here for additional data file

Genes (125): KSR2, ELP6, SAR1B, ZMAT3, EEF2, CERCAM, IFITM10, NME4, RIMOC1, HMGN4, BSDC1, CELF1, CDK1, ARID4B, NRAS, SYT2, MTMR2, HOOK1, BTAF1, SALL1, TLR8, STRADB, CTNNA1, SKIDA1, HTRA4, PTEN, ST6GALNAC6, SHMT2, TLDC2, ZNF821, CCNL1, TCF7L2, FAM78A, TBC1D4, CIMAP1D, UBE2E3, CDC40, ITGB1, ZCCHC17, RANBP10, TRPM7, ATP9B, EID1, RSPO3, GREM1, ONECUT2, TMEM61, HNF4G, CRKL, AMOTL2, HLA-B, TMEM184C, AXL, BRPF3, SPOPL, GOLGA7, TMEM161B, EIF1, ABCF2, PM20D2, LYRM2, TLN1, GPI, INIP, PHACTR2, TFAM, UNG, LARP1, ZSWIM6, FADS1, IGF2, SCAF4, CCNT2, CYB5R2, SET, ATXN1L, NACC1, ELK1, SHOX2, LDLRAP1, PXT1, CAP2, STARD3, COL1A1, MRPL3, EBAG9, POU2F1, SLC20A1, ZNHIT6, SRSF3, SLC25A28, SH3D19, GALNT1, MTHFD2, SLC23A2, P2RX6, C6orf89, TPM4, SURF6, BMP10, FBXO8, LASP1, EIF4G2, PATL1, LCTL, PRX, EIF4G3, MAP2K4, FRMD6, PROKR2, MYO1C, CSRNP2, PDP1, GATA6, OAF, TFPI, ATXN7L3, TMEM87A, GFPT1, FAM180A, PPP2CA, RFX3, GDA, SYNGAP1, CDKN2AIP
Column: 3653363.f5.docx-1-mRNA_ID
Caption: Table S5: top 6 upregulated/downregulated circRNA–miRNA–mRNA regulatory network  Click here for additional data file

Paper: PMC9206760
